Gene lists read by software from the paper's tables and supplementary files (Rummagene). Names were converted to human gene symbols, whatever the organism studied; row order is not kept.

Genes (9): ASXL1, CEBPA, DNMT3A, IDH1, IDH2, NPM1, RUNX1, TET2, WT1
Column: v1.xml-Table_1-Mutation

Paper: PMC3582378
